Gene lists read by software from the paper's tables and supplementary files (Rummagene). Names were converted to human gene symbols, whatever the organism studied; row order is not kept.

Genes (307): CD3G GZMK C1QB PIK3R6 TESPA1 RAB37 PLG BATF NCOR2 ITIH3 EOMES CCR5 CXCR6 THEMIS LGALS2 CD96 NCKAP1L VSIG4 TIGIT SLAMF7 HLA-DQA1 CD8A RNASE6 HVCN1 IL10RA TFR2 TMC8 LILRA2 ITGAM NCF1 CXCR3 CD84 IL12RB1 CYBB MRC1 MPEG1 SIGLEC1 ARHGDIB CD209 LY9 ABI3 LAT2 FPR3 CD27 PLCB2 CCL3 PLA2G2D RHOH SASH3 LSP1 ACAP1 MYO1G SIGLEC9 CD7 VSIR JAML CSF2RB TASL MSR1 STAT4 MS4A6A DOK2 RGL4 CD37 GPR65 SPI1 JAK3 FOLR2 MS4A4A C1QA APOM SPN SAMD3 CYTH4 UBASH3A SEPTIN1 TBC1D10C MARCHF1 PTPRC GIMAP7 CD244 LYL1 SRGN GPR34 ZNF683 LILRB2 OSCAR GIMAP6 FAM78A C3AR1 SLAMF6 IL18RAP LYZ LST1 RCSD1 ARHGAP31 IKZF1 ITK APOL3 CD300LF C1orf162 IL2RB CXCL9 IL2RG CD14 NRROS NPL CD53 NCF4 SIGLEC10 GM2A TMEM150B LCK MYO1F CCRL2 TRAF3IP3 CLEC10A LAG3 CD4 CCR1 IGSF6 CD300C GIMAP1 TM6SF1 WIPF1 SNX10 SP140 CLEC2D SIRPB2 ADAMDEC1 LILRB1 LAPTM5 GAB3 FCN1 CD72 CCL5 HAVCR2 LY86 CLEC2B LAX1 P2RY10 CCL4L2 GMFG IFFO1 SCIMP BCL2A1 NLRC4 MNDA VAMP5 PILRA P2RX7 FGR SLC9A9 CCL18 FCGR1A FCGR2A BTK ADAP2 FCGR2B CYP27B1 SELPLG CD3D SELL AIF1 SLCO2B1 HCST ARHGAP25 LRRC25 LILRB5 NLRC3 FYB1 GIMAP4 P2RY13 TLR8 APOE IL21R APOC1 ITGB2 FASLG LTA SIRPB1 TFEC CR1 SIRPG C16orf54 ADGRE2 PSTPIP1 GZMA ITGAX PIK3CD LAIR1 TIPE2 KLRD1 SH2D1A APBB1IP IL18BP TREM2 NKG7 CD163 TNFSF13B LILRA6 MARCO SLA2 RASAL3 C1QC TRAF1 DOK3 PLEKHO2 SFMBT2 SLA SLAMF8 TNFRSF9 ZC3H12D CCR2 NR1H3 CD86 FCRL3 ITGAL CSF1R CTSW TLR7 PLEK HSD11B1 RAC2 PYHIN1 GP1BA S1PR4 KCNJ10 GZMH HPX WAS PRKCB GPR171 POU2AF1 SLC7A7 FMNL1 ARHGAP9 CD48 LIPA CD2 LILRB4 TDRD6 STX11 IL16 RGS18 EVI2A CD6 CALHM6 ALOX15B GIMAP8 SNX20 CORO1A SAMSN1 TAGAP CSF2RA PDCD1 HK3 NLRP3 CYTIP DOCK2 CD28 STK10 CRTAM CCL4 TYROBP TMEM156 TBX21 ARHGAP30 CLIC2 CTSS FCGR3A DOCK10 SLC37A2 MS4A7 GNGT2 CD300A FCER1G SIGLEC7 IL2RA PLA2G7 LY96 LCP2 NCF2 FERMT3 LILRB3 TF DPEP2 FCRL5 CHIT1 CD247 TNFRSF1B FGD2 CD33 EVI2B PRF1 SLAMF1 IRF4 ANKRD44 SIT1 CD3E ZNF831 GRAP2 PARP15 CLEC4E ICOS GPSM3 APOBEC3G
Column: 12920_2023_1451_MOESM1_ESM.xlsx-genes_of_module_darkorange-CMKLR1
Caption: from TCGA were used to identify the most immune-related module by WGCNA. (Additional file **1**)  Additional file 1: Table S1. Identification of overlapping genes and estimate scores

Genes (52): HAVCR2 IKZF1 SELL MS4A4A APOC1 CD163 P2RX7 CYBB ICOS ITGB2 MS4A7 JAK3 PLA2G7 CD247 APOE POU2AF1 SLAMF8 CLEC2B PRKCB NCF2 SIGLEC1 FCRL5 SPN ARHGDIB CD28 LILRB2 CD86 CMKLR1 LY9 FCER1G CCL18 CXCR3 WIPF1 SLAMF7 RHOH FCRL3 RAC2 CD3G SIRPB1 CTSS WAS ADAMDEC1 NCF1 CXCL9 SRGN NCF4 LCP2 C1QB CSF2RB PTPRC TAGAP FPR3
Column: 12920_2023_1451_MOESM1_ESM.xlsx-overlapping_genes-IL21R
Caption: from TCGA were used to identify the most immune-related module by WGCNA. (Additional file **1**)  Additional file 1: Table S1. Identification of overlapping genes and estimate scores

Paper: PMC9903462
